Gene lists read by software from the paper's tables and supplementary files (Rummagene). Names were converted to human gene symbols, whatever the organism studied; row order is not kept.

Genes (5): CCL2, CCR2, GAPDH, IL6, MLKL
Column: fimmu-12-624360.nxml--Human_gene
Caption: (Thermo Scientific Inc.). Oligonucleotide primers for target genes are listed in Table 1 and **Table 2**  The Oligonucleotide primers used in Realtime-PCR analysisGAPDHZO-1OccludinTNF-αIL-6IL-1βCCL2CCR2RIP3MLKL

Genes (6): CCL2, CCR2, GAPDH, IL6, MLKL, TJP1
Column: fimmu-12-624360.nxml--Murine_gene

Paper: PMC8027109
